Paper: PMC2967770
Source: Rummagene, which extracts columns of genes from supplementary tables. Genes are given as human symbols even where the study used another organism, and not in the table's order.

Column: v1.xml-Table_2-Gene
Genes (12): STAT6 ZP1 LMAN1 STAT4 C7 XDH TLR4 FGF2 CCR9 MBP C8B C1QC

Column: v1.xml-Table_3-Gene
Genes (7): C8B XDH ZP1 FGF2 MBP LMAN1 TLR4
